Gene lists read by software from the paper's tables and supplementary files (Rummagene). Names were converted to human gene symbols, whatever the organism studied; row order is not kept.

Genes (26): AFMID, ASPDH, IDO1, KMO, KYNU, LDHB, NADK, NADK2, NADSYN1, NAMPT, NAPRT, NAXD, NMNAT1, NMNAT2, NMNAT3, NMRK1, NNMT, NNT, NUDT12, PNP, PTGIS, QPRT, SLC12A8, SLC25A51, SLC36A4, SLC7A5
Column: ACEL-23-e14326-s001.docx-0-Gene_name

Paper: PMC11634700
